Paper: PMC12731386
Source: Rummagene, which extracts columns of genes from supplementary tables. Genes are given as human symbols even where the study used another organism, and not in the table's order.

Column: cimb-47-01009.nxml-Table_1-Gene_s
Genes (21): AGA ARSA ARSB ASAH1 CTSA FUCA1 GALC GBA1 GLA GLB1 GM2A HEXA HEXB IDS IDUA MAN2B1 MANBA NAGA NEU1 PSAP SMPD1
